Paper: PMC7203144
Gene lists read by software from the paper's tables and supplementary files (Rummagene). Names were converted to human gene symbols, whatever the organism studied; row order is not kept.

Column: 41598_2020_64517_MOESM2_ESM.xlsx-S3-Unnamed_2
Caption: Supplementary Tables
Genes (535): ABT1, ACIN1, ACTB, ACTN4, AHCTF1, AHNAK, AIFM1, ALDOA, ANXA11, ANXA2, ANXA6, ARGLU1, ASPH, ATP13A1, ATP1A1, ATP1B1, ATP1B3, ATP2B1, ATP5F1B, ATP5PD, BAG2, BANF1, BASP1, BAZ1A, BAZ1B, BAZ2A, BCLAF1, BET1, BOP1, BRD1, BRI3BP, BRIX1, BSG, BYSL, C11orf98, C1orf35, C5orf24, CADM1, CALM1, CANX, CBX1, CBX3, CBX5, CCDC137, CCDC47, CCDC59, CCDC86, CCT6A, CD276, CD47, CD59, CDC42, CDC5L, CDS2, CEBPZ, CENPV, CFL1, CHAF1A, CHCHD3, CHD1, CHD4, CKAP2, CKAP4, CNP, COPG2, COX4I1, COX5A, COX5B, COX6B1, CTNNA1, DAD1, DBN1, DCAF13, DDB1, DDX10, DDX17, DDX18, DDX21, DDX24, DDX27, DDX41, DDX47, DDX50, DDX54, DDX56, DHX15, DHX9, DIDO1, DKC1, DNAJB1, DNAJC1, DNAJC9, DNTTIP2, DPM3, DPY19L3, DYNC1H1, EBNA1BP2, EBP, EHMT1, EIF3A, EIF5A, EIF6, ELAVL1, EMC1, EMC2, EMC3, EMC8, EMG1, ENO1, EPB41, EPB41L2, EPCAM, ERH, ERLEC1, ESF1, EZR, F11R, FAM241A, FAU, FBL, FIP1L1, FSAF1, FTSJ3, GAPDH, GATAD2B, GCN1, GET3, GGCX, GHDC, GNAI3, GNAS, GNB1, GNB2, GNL2, GNL3, GRWD1, GTPBP4, H1-0, H1-10, H1-2, H1-4, H1-5, H2AC11, H2AC4, H2AZ1, H2BC12, H2BC13, H2BC18, H2BC21, H2BC3, H2BC5, H3C1, H4C1, HEATR1, HLA-A, HLA-C, HMGA1, HMGA2, HNRNPA0, HNRNPA1, HNRNPA2B1, HNRNPA3, HNRNPC, HNRNPDL, HNRNPF, HNRNPH3, HNRNPL, HNRNPR, HNRNPU, HNRNPUL1, HP1BP3, HSPA9, HSPE1, IGF2BP1, IKBIP, ILF2, ILF3, IMMT, INCENP, IRS4, ITGA2, ITGB1, ITPR3, KAT7, KHDRBS1, KIF11, KIF23, KIF5B, KLC2, KNOP1, KPNB1, KRI1, KRR1, KTN1, LAS1L, LBR, LDHB, LEMD3, LETM1, LIG3, LIMA1, LIN7C, LMNA, LMNB1, LMNB2, LPCAT2, LRRC59, LTV1, LYAR, MACROH2A1, MACROH2A2, MAGT1, MAK16, MAP1B, MARCKS, MARCKSL1, MATR3, MBD1, MDC1, MDH2, MECP2, MKI67, MLEC, MOGS, MPHOSPH10, MT-CO2, MTA1, MTA2, MTDH, MTREX, MYBBP1A, MYH10, MYH9, MYL12B, MYO1B, MYO1C, MYO1D, NAT10, NCAM1, NCLN, NCOA5, NCSTN, NECTIN2, NHERF2, NHP2, NIFK, NIPBL, NKAP, NKRF, NOC2L, NOC3L, NOC4L, NOL10, NOL11, NOL6, NOL7, NOL8, NOLC1, NONO, NOP10, NOP14, NOP16, NOP2, NOP53, NOP56, NOP58, NPM1, NPTN, NSA2, NUCLEOLIN, NUMA1, NUP205, NUP210, NUP35, NUP93, NVL, NXF1, OCLN, PA2G4, PABPN1, PARP1, PBRM1, PCBP1, PCM1, PCYOX1, PDCD11, PELP1, PES1, PHB1, PHB2, PHF5A, PHIP, PINX1, PLXNB2, PNN, PNO1, POLR1G, POLR2E, POTEE, PPAN, PRDX1, PRDX2, PRKDC, PRPF19, PRPF40A, PRPF6, PSAP, PSIP1, PTGFRN, PTK7, PUM3, PWP1, PWP2, RAB35, RAC1, RACGAP1, RAD50, RAI1, RAN, RANGAP1, RAP1B, RBBP4, RBM10, RBM14, RBM15, RBM28, RBM34, RBM8A, RBMX, RBMXL1, REXO4, RFC1, RFC2, RFC3, RFC4, RHOA, RIF1, RPA1, RPF2, RPL10, RPL10A, RPL11, RPL12, RPL13, RPL13A, RPL14, RPL15, RPL17, RPL18, RPL18A, RPL19, RPL21, RPL22, RPL26, RPL26L1, RPL27, RPL27A, RPL28, RPL29, RPL3, RPL30, RPL31, RPL32, RPL34, RPL35, RPL35A, RPL36, RPL36A, RPL36AL, RPL37, RPL4, RPL5, RPL6, RPL7, RPL7A, RPL7L1, RPL8, RPL9, RPLP0, RPN1, RPN2, RPS11, RPS13, RPS14, RPS18, RPS19, RPS19BP1, RPS23, RPS24, RPS26, RPS27, RPS3A, RPS4X, RPS6, RPS9, RRBP1, RRP1, RRP12, RRP15, RRP1B, RRP36, RRP9, RRS1, RSF1, RSL1D1, RSL24D1, RUVBL1, RUVBL2, SAFB, SAFB2, SCARB1, SDHA, SEC61A1, SEC61B, SEC62, SEC63, SENP3, SF3B1, SF3B2, SF3B3, SFPQ, SFXN1, SGPL1, SLC12A2, SLC16A1, SLC1A5, SLC25A1, SLC25A3, SLC25A5, SLC25A6, SLC27A3, SLC3A2, SLC7A5, SLTM, SMARCA1, SMARCA4, SMARCA5, SMC1A, SMC3, SMCHD1, SNAP23, SND1, SNRNP200, SNRPD2, SNRPD3, SNU13, SOAT1, SPEN, SPINT2, SPTAN1, SPTBN1, SRP14, SRPK1, SRPRB, SRRM1, SRRM2, SRSF1, SRSF10, SRSF2, SRSF3, SRSF6, SRSF7, SRSF9, SSBP1, SSR1, SSR3, SSR4, SSRP1, STIM1, STOML2, STT3A, STT3B, STX4, SUPT16H, SUPT5H, SURF6, TAGLN2, TBL2, TBL3, TCOF1, TFAM, THRAP3, TLCD3A, TMCO1, TMPO, TMTC3, TMX1, TOP1, TOP2A, TOP2B, TOR1AIP1, TP53, TPI1, TPX2, TRA2A, TRA2B, TRIM28, TTC1, TTN, TUBA1B, TUFM, U2AF2, UBTF, UQCRC1, USP36, UTP11, UTP14A, UTP15, UTP18, UTP3, UTP4, UTP6, VAMP8, VDAC2, WDR12, WDR18, WDR3, WDR36, WDR43, WDR46, WDR75, WIZ, XRCC1, XRCC5, XRCC6, YES1, YWHAB, YWHAE, YWHAZ, ZC3H18, ZNF326, ZNF471, ZNF512, ZNF512B, ZNF638

Column: 41598_2020_64517_MOESM2_ESM.xlsx-S4-Unnamed_2
Caption: Supplementary Tables
Genes (52): ADPGK, AMFR, ARL6IP1, ARL6IP5, ATL1, ATL2, BCAP31, C6orf47, CALR, CALU, CNPY2, CYP4X1, DHRS7, EI24, ENDOD1, EPHX1, ERMP1, ESYT1, ESYT2, FAM241B, GANAB, GDE1, HYOU1, KDSR, LNPK, LSS, MYDGF, NDC1, ORMDL2, PBXIP1, PDIA4, PDIA6, PDZD8, PPIB, PRAF2, PRKCSH, RAB18, RCN1, RCN2, RDH11, REEP2, REEP4, REEP5, RETREG3, RTN3, RTN4, SERPINH1, TMEM33, TXNDC12, TXNDC5, YIF1B, YIPF5
